Gene lists read by software from the paper's tables and supplementary files (Rummagene). Names were converted to human gene symbols, whatever the organism studied; row order is not kept.

Genes (8): CRLF2 KLRG1 ICOS KLRB1 GATA3 CD7 IL7R PTPRC
Column: 41590_2021_1043_MOESM16_ESM.xls-Extended_Data_Fig_7a-Unnamed_1

Paper: PMC8553616
